Paper: PMC11564826
Gene lists read by software from the paper's tables and supplementary files (Rummagene). Names were converted to human gene symbols, whatever the organism studied; row order is not kept.

Column: 41598_2024_79420_MOESM1_ESM.docx-0-No
Genes (10): ATP5PF, F10, F11, F12, F2, F3, F5, F7, F8, F9
